Paper: PMC5823653
Gene lists read by software from the paper's tables and supplementary files (Rummagene). Names were converted to human gene symbols, whatever the organism studied; row order is not kept.

Column: oncotarget-09-9114.nxml--Category
Caption: Polymerase and EURx (Perpetual Taq Polymerase) were used. Genotyping of polymorphic variants in ABCB1 (rs104564**2**)  Genotyping methodstransportersABCC2ABCG2SLC22A16drugs metabolizersCBR1DPYDMTHFRGSTT1GSTM1GSTP1CYP1B1CYP2C195-FU targetDNA repairERCC1ERCC2XRCC1TP53
Genes (15): ABCC2, ABCG2, CBR1, CYP1B1, CYP2C19, DPYD, ERCC1, ERCC2, GSTM1, GSTP1, GSTT1, MTHFR, SLC22A16, TP53, XRCC1
